Gene lists read by software from the paper's tables and supplementary files (Rummagene). Names were converted to human gene symbols, whatever the organism studied; row order is not kept.

Genes (2473): AAK1 AANAT AASDHPPT ABCA3 ABCA7 ABCB1 ABCB9 ABCD2 ABCE1 ABCG1 ABHD2 ABLIM1 ACADM ACBD5 ACO1 ACP1 ACSL1 ACSL6 ACSM3 ACTB ACTG1 ACTL7B ACTN1 ACTN2 ACTR6 ADAM28 ADAMTS1 ADARB1 ADAT1 ADCY1 ADCY7 ADGRB2 ADGRE1 ADGRE2 ADGRL2 ADH1B ADH5 ADH6 ADIPOR1 ADM ADPGK ADPRM ADRB2 AFF4 AGL AGO2 AGT AGTR2 AHI1 AHNAK AIMP1 AIP AK5 AKAP1 AKAP11 AKAP12 AKAP6 AKAP7 AKAP9 AKR1A1 AKR1B1 AKR1C3 AKT2 AKTIP ALAD ALAS2 ALB ALDH18A1 ALDH1A1 ALDH3A2 ALDH5A1 ALDH6A1 ALDOA ALG5 ALG8 ALKBH5 ALOX12 ALOX12B ALOX5 ALOX5AP ALPK2 ALPL ALS2CL ALX3 AMACR AMD1 AMFR AMIGO3 AMN AMPD2 AMPH ANAPC5 ANG ANGPT1 ANGPT2 ANGPTL2 ANK3 ANKH ANKRA2 ANKRD11 ANKRD17 ANKRD2 ANKS3 ANP32A ANPEP ANXA11 ANXA3 ANXA5 ANXA7 AOAH AP1M2 AP2B1 AP4E1 AP4S1 APBA2 APBB1 APEX1 API5 APOD APOL3 APOL6 APPBP2 APPL1 AQP9 ARFGAP3 ARFGEF1 ARFGEF2 ARFIP1 ARG1 ARHGAP26 ARHGAP5 ARHGDIB ARHGEF10 ARHGEF2 ARHGEF3 ARHGEF4 ARID1A ARID4A ARID4B ARL1 ARL2BP ARL4C ARPC5 ARRB1 ARSA AS3MT ASAH1 ASB1 ATAD2 ATAD2B ATAD5 ATF2 ATF4 ATF6B ATG12 ATG16L2 ATG5 ATM ATP11B ATP2B1 ATP2B4 ATP5F1C ATP5MC1 ATP5MC2 ATP5PB ATP6AP2 ATP6V0B ATP6V1D ATPAF1 ATRN AXIN1 AXL AZU1 B2M B3GALNT1 B3GALT4 B3GLCT B3GNT2 B4GALT1 B4GALT5 B4GALT6 B9D1 BAAT BACH2 BAG1 BAG2 BAG3 BAG4 BAG5 BAIAP2L1 BAIAP3 BAMBI BASP1 BCAP29 BCCIP BCKDHB BCKDK BCL11A BCL11B BCL2 BCL2A1 BCL2L1 BCL2L11 BCL3 BCL6 BCLAF1 BEND7 BET1 BEX1 BEX3 BICRAL BIK BIRC3 BIRC5 BIRC6 BLMH BLNK BLOC1S1 BLVRA BLVRB BMAL1 BMI1 BMP3 BMPR2 BMX BORCS7 BPGM BPI BPNT1 BRD7 BRWD1 BTF3 BTN2A2 BTN3A2 BTN3A3 BUB1B BUB3 BYSL C18orf21 C19orf12 C1D C1QTNF3 C1S C1orf21 C3AR1 C4A C4B C5AR1 C6orf120 C6orf52 CA11 CA2 CA4 CACNA2D3 CACNB3 CALM1 CALM2 CALM3 CALU CAMK2D CAMK4 CAMKK2 CAMP CAMSAP2 CAND2 CANX CAP1 CAPN1 CAPN7 CAPRIN1 CAPRIN2 CAPS CARD8 CASD1 CASP2 CASP8 CASP8AP2 CAST CAV1 CAV2 CBLB CBX7 CCDC120 CCDC171 CCDC6 CCDC92 CCL19 CCL2 CCL4L2 CCL8 CCN1 CCNB2 CCND2 CCND3 CCNDBP1 CCNT2 CCR6 CCR7 CCT2 CCT5 CCT6A CCZ1B CD14 CD151 CD160 CD164 CD177 CD1E CD200 CD24 CD247 CD248 CD27 CD28 CD2AP CD302 CD37 CD3D CD3E CD3G CD4 CD40LG CD44 CD5 CD63 CD69 CD7 CD72 CD74 CD79A CD81 CD8A CD8B CD9 CD96 CD99 CD99L2 CDA CDC14A CDC16 CDC20 CDC23 CDC25A CDC27 CDC40 CDC42SE2 CDCA8 CDH24 CDHR1 CDHR5 CDIP1 CDK1 CDK10 CDK16 CDK5 CDK5R1 CDK5R2 CDK5RAP1 CDK5RAP2 CDK8 CDKL3 CDKN1B CDKN1C CDKN2C CDKN3 CDX1 CEACAM1 CEACAM3 CEACAM6 CEACAM8 CEBPD CEBPE CELSR1 CEMIP2 CENPE CENPF CEP20 CEPT1 CERK CERS2 CETN3 CFAP20 CFL1 CFP CHAD CHCHD2 CHD1 CHD1L CHD7 CHFR CHI3L1 CHIT1 CHKA CHKB CHMP2A CHMP4B CHMP5 CHORDC1 CIAO2A CIB2 CKAP4 CKLF CLC CLCN6 CLDN1 CLDN17 CLDN2 CLDN4 CLDN5 CLDND1 CLEC16A CLEC1B CLEC2D CLEC4E CLEC5A CLK1 CLK2 CLK4 CLOCK CLSPN CLSTN2 CLU CMKLR2 CMTM1 CNIH1 CNN3 CNNM3 CNOT8 CNP COIL COL10A1 COL1A1 COL8A1 COLQ COPB1 COQ7 COQ8A CORO1C COTL1 COX15 COX4I1 COX6A1 COX7C CPD CPEB4 CPNE3 CPNE7 CPOX CR2 CRAT CRBN CREB5 CREBL2 CREBZF CRHBP CRIM1 CRIP2 CRISP2 CRISP3 CRLF3 CROT CRTAM CRY1 CRYZ CRYZL1 CS CSDE1 CSF1 CSF2 CSF2RB CSK CSN1S1 CSNK2A2 CSNK2B CSTA CSTB CSTF3 CTDNEP1 CTNNAL1 CTSA CTSG CTSO CTSS CTSZ CTTN CUL4A CUL4B CUL5 CXCL1 CXCL14 CXCL2 CXCL8 CXCR1 CXCR2 CXCR4 CXCR5 CYB5D1 CYB5R1 CYB5R3 CYGB CYLD CYP19A1 CYP20A1 CYP27A1 CYP2C18 CYP2C9 CYP4F12 CYP4F3 CYP7A1 CYP8B1 CYREN CYRIB CYS1 CYTH1 DACH1 DALRD3 DARS1 DAZAP2 DBF4 DBP DBR1 DCAKD DCK DCP2 DCTD DCTN2 DCTN4 DCUN1D2 DDX1 DDX28 DDX3Y DDX5 DEFA3 DEFA4 DENND11 DENND5A DEPP1 DFFB DGKA DGKD DGKG DGKH DGLUCY DHFR DHRS3 DHRS9 DHRSX DHX15 DHX32 DHX34 DHX38 DHX8 DIABLO DIDO1 DIP2B DIPK2B DIS3 DKC1 DLG3 DLG5 DMTF1 DMTN DMXL1 DNAAF11 DNAAF2 DNAH9 DNAJA3 DNAJB1 DNAJB12 DNAJC10 DNAJC5 DNASE1L2 DNMT1 DOCK2 DONSON DPM2 DPP8 DPYSL5 DRC8 DRD2 DRG2 DSC2 DSG3 DSP DTNBP1 DUSP23 DUSP6 DYNC1H1 DYNC1I2 DYNLT3 DYRK1A DYRK2 DYSF ECE1 ECHS1 ECI2 EDAR EDDM3A EEA1 EEF1A1 EEF2 EEIG1 EFCAB14 EFNA1 EFS EGLN1 EGR1 EHMT2 EID1 EIF1 EIF1AX EIF1AY EIF2AK3 EIF2B1 EIF2B2 EIF2S2 EIF2S3 EIF3A EIF3B EIF3CL EIF3D EIF3J EIF3M EIF4A2 EIF4A3 EIF4B EIF4ENIF1 EIF5A2 EIF6 ELAC1 ELANE ELF4 ELMO2 ELOVL6 ELP1 EMC7 EMG1 EML4 ENC1 ENO1 ENOPH1 ENOX1 ENPP2 ENPP4 ENPP5 ENTPD4 ENTREP3 EP300 EPAS1 EPB41 EPB42 EPCIP EPS15 EPSTI1 ERAP2 ERBB3 ERCC1 ERCC3 EREG ERGIC3 ERN1 ERP44 ESD ESRP2 ETFB ETHE1 ETNK2 ETS1 ETV5 EVPL EXOC3 EXOC5 EXOSC5 EZR F2 F2R F5 FAM114A1 FAM124A FAM199X FAM20B FAM47E FAM50B FANCD2 FANCF FARS2 FASLG FASTKD4 FAT4 FAU FAXDC2 FBL FBLN5 FBXL14 FBXO28 FBXO3 FBXW10B FCGR2C FCGR3A FCGR3B FCMR FCRL2 FDX1 FEM1B FES FEV FFAR3 FGF14 FGFBP1 FGL2 FGR FHL2 FKBP1A FKBP1B FKBP2 FKBP5 FKTN FLI1 FLNB FMN2 FMO5 FMR1 FN1 FNBP1 FNDC3B FNTA FOLR3 FOXK2 FOXO1 FOXO3 FPGT FPR1 FRAT1 FRYL FSBP FSTL3 FTCD FTL FUBP1 FURIN FXN FXR1 FXYD5 FXYD6 FXYD7 FYB1 FYCO1 FYRD1 FYTTD1 G0S2 G3BP2 G6PD GAB2 GABARAPL2 GABPA GABRA4 GABRB3 GABRE GADD45A GADD45B GADL1 GAK GALE GALNS GALNT4 GALNT8 GAPDH GAPVD1 GAS7 GATA3 GCA GCK GCLC GCNT3 GDI2 GEM GEMIN2 GGH GGT7 GGTLC2 GINS2 GIT2 GLA GLB1 GLE1 GLRX3 GLT8D1 GLUD2 GLUL GM2A GMCL1 GMFG GMPPB GMPR GMPS GNA13 GNA15 GNAS GNAZ GNB1 GNB1L GNB2 GNE GNG10 GNG11 GNG5 GNL3 GNLY GNPTG GNS GOLGA4 GOLGA5 GOLGA7B GOLGA8A GOLGA8B GP1BA GPA33 GPATCH2 GPBP1 GPBP1L1 GPC6 GPER1 GPI GPR137B GPR171 GPR183 GPR42 GPR68 GPS1 GPX3 GPX4 GRB10 GRIA4 GRIN2D GRK4 GRK6 GRSF1 GSDMD GSK3B GSN GSPT1 GSTA3 GSTO1 GSTP1 GTF2B GTF2E1 GTF3C3 GTPBP6 GUCA1B GUCY1B1 GUK1 GYG1 GYPB GYPE GZMK GZMM H1-0 H1-2 H1-3 H1-5 H2AC14 H2AC6 H2AC7 H2AJ H2AZ1 H2BC12 H2BC21 H2BC3 H2BC5 H2BC9 H3-3A HAAO HAPSTR1 HAUS2 HAUS5 HBA2 HBB HBD HBE1 HBG1 HBG2 HBQ1 HBZ HCAR3 HDAC1 HDAC2 HDGF HDLBP HEBP2 HECA HECTD4 HELQ HERC1 HERC3 HERC5 HERPUD1 HEXA HFE HIGD2A HINT2 HIPK1 HIPK3 HIVEP1 HIVEP2 HK1 HLA-B HLA-C HLA-DMB HLA-DOB HLA-DPA1 HLA-DPB1 HLA-DQA1 HLA-DQA2 HLA-DQB1 HLA-DQB2 HLA-F HLTF HLX HMG20A HMGB2 HMGB3 HMGCS1 HMGN1 HMGN2 HMGN4 HNRNPA1 HNRNPA2B1 HNRNPA3 HNRNPAB HNRNPC HNRNPD HNRNPF HNRNPH1 HNRNPK HNRNPUL1 HOMER2 HOXB1 HOXC6 HP HP1BP3 HPCAL1 HPS5 HS2ST1 HS3ST1 HSD17B11 HSD17B13 HSD17B4 HSDL2 HSF2 HSP90AA1 HSP90AB1 HSP90B1 HSPA1A HSPA8 HSPE1 HSPH1 HTN3 HTR1F HUS1 HUWE1 ICAM3 ID1 ID3 IDH3A IDS IDUA IER3 IER5 IFI44L IFIT1B IFITM1 IFITM2 IFNA21 IFNAR2 IGF1R IGFBP2 IGSF1 IKZF1 IKZF3 IL10RA IL13RA1 IL16 IL1B IL1R1 IL1R2 IL1RAP IL1RN IL20RA IL21R IL2RB IL32 IL4I1 IL6ST IL7R ILF3 ILK IMMT IMPA1 IMPA2 IMPDH1 INHBA INPP4A INPP5A INPP5E INSL4 INSM1 INSR INTS4 IPO7 IPO8 IRAK1 IRF8 IRS2 ISL1 ISLR ITGA2 ITGA2B ITGA4 ITGA6 ITGAM ITGB2 ITGB4 ITGB8 ITGBL1 ITK ITM2A ITPK1 ITPKB ITPKC ITPR1 IVD IVNS1ABP JADE1 JAG1 JAK1 JAML JMJD1C JUP KALRN KARS1 KAT2A KAT6A KAT6B KAT7 KATNBL1 KCNA2 KCNA3 KCNA6 KCNH1 KCNJ1 KCNJ10 KCNJ15 KCNS2 KCTD14 KCTD5 KDM5D KDM6A KDSR KEAP1 KHDRBS1 KIAA0319L KIF11 KIF1B KIF20A KIF2A KIF3A KIF5C KIFAP3 KIN KIR2DS5 KIR3DS1 KL KLF12 KLF5 KLF9 KLHDC2 KLHDC8B KLHL20 KLHL22 KLHL27 KLHL42 KLRB1 KLRC1 KLRC2 KLRC3 KLRC4 KLRD1 KLRF1 KLRG1 KLRK1 KMT2C KNG1 KPNA5 KPNB1 KRABD5 KRCC1 KRIT1 KRR1 KRT13 KRT15 KRT32 KRT7 LAMA3 LAMA4 LAMB3 LAMP2 LAMP3 LANCL1 LARP4 LARP4B LASP1 LATS1 LBH LBR LCK LCMT1 LCN1 LCN2 LCP1 LDHB LDLRAP1 LEF1 LEMD3 LETMD1 LGALS2 LIAS LILRA2 LILRA3 LIMA1 LIMD1 LIN7C LIPA LIPT1 LMAN1 LMAN1L LMAN2 LOXL2 LPAR6 LPCAT3 LPXN LRBA LRP8 LRPAP1 LRRC2 LRRC3 LRRC59 LRRC75B LRRFIP1 LSM8 LSP1 LST1 LTA4H LTB LTB4R LTBP1 LTBP3 LTBP4 LTF LUC7L3 LUM LYL1 LYN LYST LZTFL1 MACF1 MAD1L1 MAFB MAFF MAFG MAGED4 MAGOH MAGOHB MAL MALT1 MAMDC2 MAN1C1 MAN2B2 MAP1B MAP1LC3B MAP2K1 MAP2K4 MAP3K13 MAP3K3 MAP3K4 MAP3K7 MAP4 MAP4K3 MAP4K5 MAPK14 MAPRE2 MARCHF2 MARCHF6 MARCHF8 MARCKS MARCKSL1 MARCO MARF1 MAT2B MATR3 MBD1 MBD2 MBNL2 MBOAT7 MC1R MC3R MCCC2 MCM4 MCM7 MDH1 MDH2 MDM4 MEA1 MECP2 MED1 MED14 MED16 MED17 MED23 MED6 MEF2D METTL17 METTL25B METTL3 MFAP5 MFSD11 MGAM MGME1 MIA MIA2 MIB2 MICA MICALL2 MICU2 MIEF1 MIS18BP1 MLF1 MLH1 MLIP MLLT10 MMD MMP11 MMP19 MMP8 MMP9 MNDA MOAP1 MOCS2 MOCS3 MORF4L1 MPG MPO MPP1 MPPE1 MR1 MRFAP1 MRPL17 MRPL18 MRPL45 MRPS30 MRPS31 MRPS35 MRS2 MRTO4 MS4A1 MS4A3 MSH2 MSH3 MSH6 MSRA MSRB1 MSRB2 MSX1 MT1B MT1E MT1F MT1G MT1M MT2A MTCH1 MTMR11 MTMR6 MTR MTREX MTRF1 MTX1 MUTYH MX1 MXD1 MXRA7 MYC MYCL MYCN MYH11 MYH8 MYH9 MYL1 MYL11 MYL6 MYL6B MYL9 MYLK MYOM2 MYT1L MZT2B N4BP1 NAA50 NACA NAE1 NAMPT NAP1L1 NAP1L2 NAP1L3 NAP1L4 NAV2 NBR1 NCAM1 NCAPD3 NCAPG NCBP1 NCBP2 NCF1 NCF2 NCF4 NCK1 NCKAP1 NCKIPSD NCOA1 NCOA4 NCR3 NCSTN NDFIP1 NDRG3 NDUFA1 NDUFA5 NDUFA7 NDUFC2 NDUFV2 NECAP2 NECTIN1 NEDD8 NEFH NEK2 NELFA NELL2 NENF NEUROD6 NF1 NF2 NFATC2 NFE2 NFIL3 NFKBIA NFRKB NFU1 NFX1 NFYA NFYB NGEF NGRN NHERF1 NHP2 NHSL1 NIBAN1 NIF3L1 NIN NINJ2 NIPAL1 NIPSNAP2 NISCH NKAIN4 NLE1 NLGN2 NMD3 NMT2 NMUR1 NNT NOAZFP NOL4L NOSIP NOTCH1 NOTCH3 NOX5 NPAT NPC2 NPIPA5 NPIPB13 NPIPB5 NPPC NQO2 NR1H3 NR1I2 NR2C1 NR2F6 NR3C2 NR4A3 NRDC NRP1 NSF NSG1 NSMCE4A NT5E NTN1 NUB1 NUCLEOLIN NUDT21 NUP153 NUP160 NUP214 NUP42 NUP54 NUP62 NUP88 NUSAP1 NVL NXF1 NXF3 OAS2 OAZ1 OGA OGT OLR1 OPTN OR51E2 ORC3 ORC5 ORM1 ORM2 ORMDL1 OSBP OSGEPL1 OSTF1 OVOL1 OXA1L OXCT1 OXSR1 P2RX5 P2RY10 P2RY11 PABPC1 PABPC4 PACSIN2 PADI4 PAFAH1B1 PAFAH2 PAK1 PAK6 PALB2 PAPPA PARG PARP1 PARP2 PAWR PAXIP1 PBOV1 PBX3 PBXIP1 PCBP1 PCBP2 PCBP4 PCCB PCDH9 PCDHA5 PCED1A PCF11 PCGF5 PCMT1 PCMTD1 PCNP PCOLCE2 PCSK1 PCSK7 PCYOX1 PDCD11 PDCD4 PDCD5 PDE3B PDE4B PDE6H PDGFC PDGFD PDGFRB PDIA3 PDLIM5 PDP1 PDXDC1 PDXK PEA15 PEBP1 PEG10 PEPD PER2 PER3 PERP PEX1 PEX11B PEX12 PEX14 PEX2 PEX3 PFDN4 PFDN6 PFKFB3 PFKM PFN1 PGD PGGT1B PGLYRP1 PGPEP1 PHC1 PHOSPHO1 PHOX2A PHOX2B PIAS1 PIGH PIGL PIGN PIGP PIK3AP1 PIK3CB PIK3R5 PILRB PIM2 PIP4K2A PIP5K1B PISD PITPNA PITPNB PKM PKN2 PLA2G7 PLCG1 PLCL1 PLEK PLEKHA1 PLEKHB1 PLEKHB2 PLEKHM2 PLIN4 PLN PLOD1 PLP2 PLPP1 PLPP5 PLPPR2 PLS3 PLSCR3 PLVAP PLXDC1 PMEPA1 PMS1 PNKD PNN PNO1 PNRC2 POGLUT3 POLB POLD2 POLD3 POLE3 POLI POLM POLR2A POLR2B POLR2C POLR2F POLR2G POLR2J POLR2J2 POLR3H POMZP3 POPDC2 POU6F1 PPAN PPBP PPFIA4 PPID PPIF PPIH PPIL2 PPIP5K2 PPM1M PPP1R15A PPP1R15B PPP1R16A PPP1R2 PPP1R8 PPP1R9B PPP2R1A PPP2R5C PPP2R5D PPP2R5E PPP3CB PPP4R3B PRDM2 PRDX1 PRDX6 PRELP PRKAB1 PRKACA PRKACB PRKCA PRKCD PRKCE PRKCH PRKCQ PRKD3 PRKDC PRKRA PRKX PRM1 PRMT2IP PRNP PROZ PRP4K PRPF18 PRPF19 PRPF3 PRPF4 PRPS1 PRR3 PRRC2C PRSS23 PRTN3 PSAP PSEN1 PSG1 PSG3 PSG7 PSG8 PSG9 PSIP1 PSMB10 PSMB4 PSMB5 PSMC4 PSMC5 PSMD10 PSMD12 PSMD3 PSMD4 PSME1 PSTPIP2 PTBP1 PTBP3 PTCH1 PTDSS1 PTER PTGES PTK2 PTN PTPN11 PTPN18 PTPN21 PTPN6 PTPRC PTPRT PTTG1 PTX3 PUM1 PUM2 PURA PWP1 PYGL PYROXD1 QPCT QSOX1 QTRT2 RAB11A RAB11FIP1 RAB11FIP3 RAB12 RAB13 RAB14 RAB27A RAB29 RAB2A RAB31 RAB32 RAB40B RAB5B RAB5IF RAB8A RAB9B RABEPK RABGAP1L RABGGTB RABL2A RABL2B RAD17 RAD23B RAD51 RAD51D RAD54B RAF1 RALA RALBP1 RALGPS1 RAN RANBP17 RANBP9 RAP1GDS1 RAP2A RAP2B RAPGEF6 RAPGEFL1 RAPSN RARB RARRES2 RARS1 RASA1 RASA2 RASA3 RASA4 RASA4B RASGRP1 RASGRP2 RASSF2 RBIS RBL2 RBM15 RBM18 RBM26 RBM3 RBM44 RBMS3 RBMX RCAN3 RCN2 RCOR1 RCSD1 RECK REEP5 RELCH REPS2 RERE REST RETN REV3L REXO4 RFFL RFK RFTN1 RFX5 RGR RGS19 RHAG RHOA RHOBTB3 RHOG RHOH RIPK1 RIPOR1 RIPOR2 RLBP1 RLIM RMND5B RNASE1 RNASE2 RNASE3 RNASE6 RNASEL RNF13 RNF130 RNF138 RNF14 RNF149 RNF17 RNF44 RNF6 RNFT1 RNFT2 RNGTT RNH1 RNMT RNPS1 RO60 ROBO3 RPA1 RPA2 RPL10 RPL10A RPL12 RPL13 RPL13A RPL14 RPL18 RPL21 RPL22 RPL23 RPL24 RPL27A RPL30 RPL31 RPL32 RPL35A RPL37 RPL37A RPL38 RPL39 RPL4 RPL41 RPL5 RPL6 RPL7L1 RPL8 RPL9 RPLP1 RPLP2 RPP38 RPRD1A RPS12 RPS16 RPS19 RPS23 RPS24 RPS26 RPS27 RPS28 RPS3 RPS3A RPS4Y1 RPS5 RPS6 RPS6KA1 RPS6KA3 RRAD RRAGA RRAGD RREB1 RRM2 RRM2B RRN3 RSAD2 RSL24D1 RSRC2 RTL10 RTN2 RTN3 RUNDC3A RUNX3 RWDD2B RYK RYR2 S100A10 S100A11 S100A12 S100A3 S100A8 S100A9 S100P S100PBP S1PR1 S1PR5 SACS SAGE1 SAR1A SART3 SATB1 SAXO6 SCAF11 SCD SCG5 SCGB1A1 SCGN SCML1 SCN2B SCP2 SCPEP1 SCRN3 SDC1 SDCBP SDHD SEC14L1 SEC16A SEC16B SEC23A SEC23B SEC23IP SEC24B SELENOF SELENOP SELP SEMA4A SEMA4D SEMA6B SENP3 SENP6 SENP7 SEPTIN6 SEPTIN7 SERF2 SERGEF SERPINA1 SERPINA7 SERPINB1 SERPINF1 SERTAD3 SERTAD4 SESN1 SET SETD1A SETD4 SF1 SF3B2 SF3B4 SFPQ SFR1 SGK1 SGK3 SGMS1 SGPP1 SH2B3 SH2D1A SH2D3A SH3BGRL3 SH3BP2 SH3GLB2 SH3KBP1 SH3RF3 SHC3 SIL1 SIPA1 SIPA1L1 SIRPA SIRT1 SIT1 SKAP1 SKIC8 SLA SLAMF1 SLAMF7 SLC11A1 SLC11A2 SLC12A7 SLC17A2 SLC17A5 SLC19A1 SLC1A1 SLC1A3 SLC20A1 SLC20A2 SLC22A1 SLC24A3 SLC25A12 SLC25A21 SLC25A3 SLC25A32 SLC25A40 SLC25A44 SLC25A5 SLC25A6 SLC26A6 SLC27A1 SLC2A3 SLC2A5 SLC30A1 SLC30A9 SLC31A2 SLC36A1 SLC39A14 SLC39A9 SLC41A1 SLC4A1 SLC4A5 SLC4A7 SLC5A1 SLC6A1 SLC6A4 SLC6A8 SLC7A6 SLC7A6OS SLCO3A1 SLCO4A1 SLFN11 SLPI SMAD3 SMAD4 SMAD7 SMAP2 SMARCA2 SMARCA5 SMARCC1 SMARCD3 SMARCE1 SMC1A SMC3 SMCR8 SMNDC1 SMYD5 SNAI1 SNAI2 SNCA SND1 SNN SNRNP200 SNRNP40 SNRPB SNRPB2 SNRPN SNURF SNX12 SNX17 SNX18 SNX27 SNX30 SNX4 SNX5 SNX6 SOAT1 SOD1 SOD2 SORT1 SP110 SP2 SP4 SPAG5 SPAG8 SPAG9 SPARC SPAST SPATA33 SPCS2 SPEG SPEGNB SPESP1 SPG7 SPIB SPIN1 SPOCK1 SPOCK2 SPON2 SPOP SPTB SPTBN1 SPTBN2 SREBF1 SRGN SRP14 SRP72 SRRM1 SRRM2 SRSF1 SRSF10 SRSF11 SRSF2 SRSF3 SRSF5 SRSF7 SRXN1 SS18 SSB SSBP1 SSH2 SSR3 SSX3 SSX5 SSX7 ST13 ST18 ST3GAL5 ST6GAL1 ST6GALNAC2 ST6GALNAC4 ST8SIA4 ST8SIA5 STAG3 STAM2 STAP1 STARD13 STARD4 STAT1 STAT2 STAT4 STAT5A STAT6 STBD1 STEAP4 STK11 STK17A STK24 STK26 STK39 STMN1 STMN2 STOM STXBP2 SUCLA2 SUPT16H SUPT6H SURF6 SYCP2 SYN3 SYNC SYNCRIP SYNE3 SYNGR1 SYPL1 SYVN1 TACC1 TACC3 TACSTD2 TAF10 TAF11 TAF12 TAF1A TAF4 TAF7 TAF7L TAGLN TAGLN3 TAL1 TALDO1 TAOK3 TARBP1 TARDBP TBC1D2B TBC1D9B TBCC TBCE TBL1X TBP TBX2 TBX21 TC2N TCAIM TCEA2 TCERG1 TCF12 TCF25 TCF4 TCIRG1 TCL1A TCL1B TCN1 TDG TDP2 TDRD10 TDRKH TEK TERF1 TEX13B TEX2 TFAP2A TFAP2B TFAP2C TFCP2 TFE3 TFF3 TGDS TGFB1I1 TGFB3 TGFBR2 TGFBR3 TGIF1 TGIF2 TGOLN2 TH THAP12 THBS4 THEM4 THEM6 THRAP3 THSD1 TIA1 TIAL1 TIAM1 TIGD1 TIMELESS TIMM10B TIMP1 TIMP2 TIMP3 TK1 TKTL1 TLE5 TLN1 TLR10 TLR2 TM9SF4 TMA7 TMBIM6 TMED2 TMEM11 TMEM131 TMEM131L TMEM132A TMEM140 TMEM158 TMEM170A TMEM176A TMEM41B TMEM42 TMEM50B TMEM80 TMEM86B TMLHE TMOD1 TMOD3 TMPO TMX1 TNC TNF TNFAIP6 TNFAIP8 TNFRSF10D TNFRSF1B TNFRSF21 TNFRSF25 TNFSF10 TNFSF8 TNK2 TNKS TNP2 TNXB TOB1 TOMM20 TOP2A TOPORS TOR1AIP1 TP53 TP53I11 TP53I3 TPI1 TPM1 TPM2 TPM4 TPP1 TPRG1L TPST1 TPT1 TRA2A TRABD TRAF1 TRAF2 TRAF3IP3 TRAF5 TRAK2 TRANK1 TRAPPC1 TRAPPC10 TRAPPC2 TRAPPC2B TREM1 TRIB1 TRIM11 TRIM24 TRIM27 TRIM32 TRIM34 TRIM38 TRIM44 TRIM8 TRIP12 TRIP13 TRMT11 TRMT112 TRPT1 TRPV2 TRRAP TSBP1 TSC2 TSEN34 TSHZ2 TSHZ3 TSPAN12 TSPAN31 TSPAN4 TSPAN7 TSPOAP1 TSPYL1 TSPYL2 TST TSTD2 TTC1 TTC39C TTK TTN TTYH1 TUBA1A TUBB2A TUBB3 TUBB4B TUBD1 TUBGCP3 TWF2 TXK TXN TXNIP TYMS U2AF2 UAP1 UBA1 UBA52 UBAP1 UBASH3A UBB UBE2C UBE2D1 UBE2D2 UBE2E1 UBE2F UBE2G2 UBE2I UBE2K UBE2N UBE2R2 UBE2S UBE3A UBE3B UBE4A UBN1 UBP1 UBR5 UBXN11 UCHL5 UGDH UPF3B UPK3BL1 UPK3BL2 UQCC1 UQCRB URI1 USB1 USO1 USP1 USP11 USP12 USP16 USP3 USP37 USP46 USP8 USPL1 UST UTP20 UTP25 UTP3 UTP6 UTRN VAMP1 VAV1 VCF1 VDAC1 VDAC2 VEGFC VEPH1 VEZF1 VGLL3 VILL VKORC1 VMP1 VNN1 VNN2 VPREB3 VPS35 VPS41 VPS4B VPS9D1 VSIG4 WAC WAPL WASHC4 WBP11 WBP2 WDR26 WDR33 WDR4 WFDC1 WNK1 WNT1 WNT8B WRN WRNIP1 XAF1 XBP1 XCL1 XCL2 XIAP XK XPA XPO1 XPO6 XRCC5 YBX1 YBX3 YES1 YME1L1 YPEL1 YPEL2 YPEL3 YPEL5 YTHDC1 YTHDF2 YTHDF3 YWHAQ ZBED1 ZBED5 ZBED8 ZBTB11 ZBTB14 ZBTB18 ZBTB26 ZBTB44 ZBTB6 ZC2HC1C ZC3H7A ZCCHC7 ZDHHC6 ZDHHC7 ZDHHC8 ZFAND6 ZFX ZFY ZIC4 ZKSCAN2 ZKSCAN5 ZMAT3 ZMIZ1 ZMYND11 ZMYND8 ZNF117 ZNF134 ZNF135 ZNF140 ZNF146 ZNF169 ZNF185 ZNF189 ZNF195 ZNF200 ZNF202 ZNF207 ZNF211 ZNF212 ZNF217 ZNF22 ZNF224 ZNF229 ZNF232 ZNF239 ZNF26 ZNF263 ZNF275 ZNF277 ZNF285 ZNF302 ZNF304 ZNF318 ZNF335 ZNF345 ZNF365 ZNF43 ZNF443 ZNF45 ZNF501 ZNF516 ZNF529 ZNF550 ZNF552 ZNF565 ZNF573 ZNF610 ZNF639 ZNF7 ZNF74 ZNF746 ZNF83 ZNF84 ZNF85 ZRSR2 ZW10 ZYG11B ZYX
Column: DataSheet_1.xlsx-2516_DEGs-Gene_Name; DataSheet_2.xlsx-Score_DisG-Unnamed_1
Caption: The workflow for multi-target anti-COVID-19 FDA drugs is summarized in Figures 1A , **S1**  Click here for additional data file

Paper: PMC9811668
